Paper: PMC12078649
Source: Rummagene, which extracts columns of genes from supplementary tables. Genes are given as human symbols even where the study used another organism, and not in the table's order.

Column: 41598_2025_1538_MOESM1_ESM.pdf-1-The_52_DGEs_between_group_T_and_C
Genes (47): ARL4C, HLA-DRA, PYHIN1, NKG7, GZMH, PIK3R1, MT2A, C12orf75, RPS3A, FLNA, CCL5, PRF1, XAF1, ITGAL, HOPX, APOBEC3G, SYNE1, GZMA, DUSP2, EIF2AK2, IL2RG, EPSTI1, CEP78, SYNE2, HLA-DPB1, CD74, PPP2R5C, IQGAP2, GNLY, RPL13A, KLRD1, PLEK, RPS26, MT-ND4, EFHD2, LY6E, MT-ND1, KLRK1, IRF1, ISG15, FGFBP2, GZMB, RNF213, HCST, CD247, MYBL1, CST7

Column: 41598_2025_1538_MOESM1_ESM.pdf-1-The_35_shared_DEGs_across_comparisons_T_vs_C_and_O_vs_T
Genes (29): KLRD1, GZMH, GZMA, NKG7, CST7, RPS3A, APOBEC3G, RPS26, FLNA, RNF213, HOPX, CCL5, EIF2AK2, RPL13A, ISG15, FGFBP2, GNLY, C12orf75, HCST, XAF1, PRF1, EFHD2, GZMB, MT-ND4, LY6E, MT2A, DUSP2, HLA-DRA, HLA-DPB1

Column: 41598_2025_1538_MOESM1_ESM.pdf-1-29_overlapping_genes
Genes (25): APOBEC3G, CST7, C12orf75, RPL13A, FGFBP2, LY6E, HLA-DPB1, RPS3A, NKG7, EFHD2, MT-ND4, CCL5, DUSP2, HOPX, PRF1, HLA-DRA, GNLY, EIF2AK2, RNF213, KLRD1, GZMA, GZMH, ISG15, FLNA, GZMB
